Paper: PMC4596860 (part 2 of 2)
Source: Rummagene, which extracts columns of genes from supplementary tables. Genes are given as human symbols even where the study used another organism, and not in the table's order.

Column: pone.0139549.s005.xlsx-Differentially_Expressed_Genes-Unnamed_1
Genes (1402): A2M, A4GALT, AATF, ABAT, ABCA1, ABCA12, ABCA2, ABCA3, ABCA8, ABCC1, ABCC10, ABCC3, ABCC9, ABHD12B, ABHD2, ABHD3, ABI3BP, ABL1, ACAN, ACOT13, ACOX2, ACP6, ACSBG2, ACVR1, ADA, ADAM12, ADAM19, ADAM22, ADAM23, ADAM28, ADAMTS14, ADAMTS15, ADAMTS18, ADAMTS19, ADAMTS2, ADAMTS6, ADAMTS7, ADAMTSL3, ADD3, ADGB, ADGRA1, ADGRD1, ADGRG2, ADGRG6, ADGRL2, ADGRL3, ADHFE1, ADK, ADSL, ADSS1, AFG1L, AGBL2, AGO2, AGPAT5, AGRN, AGTR1, AGTR2, AGXT2, AHCYL1, AHSG, AIF1L, AIFM2, AIMP2, AK2, AK4, AKAP13, AKR1B10, AKR1D1, AKTIP, ALB, ALCAM, ALDH1A1, ALDH2, ALDH3A2, ALDH3B1, ALOX5, ALPK1, AMD1, AMPD3, AMY2A, ANGPT1, ANGPTL2, ANK2, ANKDD1B, ANKRD17, ANKRD29, ANKRD42, ANKRD50, ANKRD55, ANKS3, ANTXR1, ANTXR2, ANXA1, ANXA2, ANXA5, AP3B2, AP4E1, APBB1IP, APCDD1, AQP1, AQP11, AR, ARHGAP10, ARHGAP25, ARHGAP6, ARHGEF10, ARHGEF12, ARHGEF3, ARHGEF5, ARHGEF7, ARID1B, ARID2, ARID4A, ARIH2, ARL16, ARL4C, ARL6IP5, ARMC9, ARSJ, ASB5, ASH1L, ASL, ASNS, ASPH, ASPM, ASXL1, ASXL2, ATG4B, ATOSA, ATP10B, ATP11A, ATP12A, ATP1B1, ATP6V1C2, ATP8A1, ATP8B1, ATRNL1, ATXN7, AUP1, AXIN2, B4GALT4, BACE2, BACH2, BAIAP3, BARX2, BBOX1, BBS7, BCL2, BCL9L, BCLAF1, BCO1, BCR, BEND7, BHMT, BICC1, BICRAL, BLOC1S6, BMF, BMP15, BMP5, BMP7, BMPER, BNC2, BNIP3, BOC, BPI, BPTF, BRAF, BRCA2, BRD1, BRD10, BRD3, BRIP1, BRWD1, BRWD3, BST1, BTBD6, BTN1A1, BYSL, C1QTNF12, C1QTNF7, C5, C7, CA13, CA2, CA4, CAB39L, CACHD1, CACNA1D, CACYBP, CALD1, CAMK1G, CAMKK1, CAMKK2, CAMSAP2, CAMTA1, CAPN10, CAPN2, CAPN5, CAPSL, CASP3, CAV2, CBLB, CBX7, CBY1, CCBE1, CCDC171, CCDC191, CCDC78, CCDC85C, CCN6, CCNL1, CCT2, CD2, CD28, CD55, CD59, CD69, CDC42BPA, CDCP1, CDH1, CDH11, CDHR3, CDK19, CDK5RAP1, CDK7, CDKL5, CDV3, CELF2, CELSR1, CEP170B, CEP290, CEP85L, CERS1, CES1, CFAP251, CFAP52, CFAP57, CFTR, CGN, CGNL1, CHAD, CHD9, CHDH, CHGA, CHID1, CHST11, CHSY1, CIAPIN1, CILK1, CILP, CLDN1, CLDN18, CLDN2, CLDN3, CLIC3, CLSTN1, CLSTN2, CNOT6, CNP, CNR1, CNST, CNTN4, COL14A1, COL20A1, COL21A1, COL27A1, COL28A1, COL3A1, COL4A1, COL4A2, COL5A2, COL6A3, COL6A6, COLGALT2, COMP, COPS5, COPS9, COQ10B, COQ7, CORO2B, COX7A2L, CPAMD8, CPEB2, CPNE2, CPQ, CRAMP1, CRB2, CREB5, CREBRF, CREG1, CRHBP, CRISPLD1, CRISPLD2, CSGALNACT2, CSPP1, CST3, CTBS, CTCF, CTDP1, CTIF, CTNND2, CTTNBP2, CWF19L2, CWH43, CX3CL1, CYB5A, CYB5R4, CYP1B1, CYP24A1, CYP2C8, CYP2C9, CYP46A1, CYTL1, CYYR1, DACT1, DACT2, DAGLA, DBNDD2, DCAF6, DCAF7, DCHS1, DCLK1, DCPS, DCX, DDAH1, DDRGK1, DDX20, DECR1, DENND2B, DENND3, DENND4C, DGCR8, DGKH, DHCR24, DHRS11, DHRSX, DIAPH1, DIAPH3, DICER1, DISP1, DKK3, DMD, DNAH7, DNAH9, DNAI1, DNAI2, DNAJC15, DNAJC3, DNER, DOCK10, DOCK11, DOCK3, DOCK4, DOK5, DPP4, DPP7, DPYS, DPYSL3, DRC1, DRP2, DSC2, DSEL, DSG2, DSP, DST, DTL, DTNA, DTYMK, DUSP10, DUSP14, DUSP16, DUSP3, DUSP5, DYDC1, DYRK1A, DZANK1, EAF2, EBF1, EBF2, EBF3, EDN1, EDN2, EDNRB, EEF1D, EEF2K, EEIG1, EEPD1, EFCAB7, EFCC1, EFEMP1, EGFLAM, EIF4E3, ELK3, ELK4, ELMOD1, ELN, EMB, EMILIN2, EML4, ENC1, ENDOV, ENG, ENKUR, ENOX1, ENPP6, ENTPD1, ENTPD2, EP300, EP400, EPB41L2, EPB41L5, EPC2, EPCAM, EPHA3, EPHB1, EPHB2, EPHB3, EPHX1, EPS8, ERLIN2, ERO1A, ESRP2, ETFDH, EVA1B, EVC2, EVPL, EXD2, EXOG, EZR, F2R, FAAH, FABP1, FABP3, FABP5, FADS2, FAM107B, FAM124B, FAM131B, FAM13A, FAM13C, FAM161B, FAM20A, FAM89A, FANCA, FAP, FAR2, FASN, FAT4, FBLN1, FBLN2, FBLN5, FBLN7, FBN1, FBXL3, FBXL5, FBXO2, FBXO39, FBXW4, FCHSD2, FCRLB, FDX1, FGB, FGD6, FGF16, FGFR2, FGFR3, FGG, FHL5, FICD, FKBP10, FKBP14, FKBP1B, FKBP6, FKTN, FLCN, FLRT2, FMNL2, FN1, FN3KRP, FNDC1, FNDC3A, FOLR1, FOXA2, FOXJ1, FOXN2, FOXP1, FREM1, FRMD4B, FRZB, FSTL1, FTH1, FZD3, FZD6, G0S2, GAB3, GABRD, GALC, GALK2, GALNS, GALNT11, GALNT17, GAREM1, GATA5, GBA2, GCG, GCLM, GDA, GEM, GFRA2, GFRA4, GGT1, GGT5, GGT7, GJA5, GJB1, GJC2, GLA, GLB1L, GLG1, GLI3, GLP1R, GLT8D2, GMDS, GNB5, GNE, GNG2, GNL2, GNPAT, GPATCH2, GPC1, GPC3, GPC4, GPD1, GPM6B, GPR132, GPR146, GPR50, GPRC5A, GPRC5B, GPSM1, GPX3, GRAMD1C, GRAMD2B, GREM1, GRIA3, GRIK1, GRIK4, GRIN3A, GRM8, GRPEL2, GSAP, GSTA3, GSTCD, GSTT1, GTF2H4, GTPBP10, GXYLT2, GYPC, HACD1, HAGH, HAPLN3, HAS2, HCCS, HCFC2, HDAC11, HDAC4, HDGF, HEATR5B, HECW1, HELZ2, HEPH, HHIP, HIBCH, HIF1A, HIGD1A, HIPK2, HIVEP1, HIVEP2, HK2, HMBS, HMCN1, HMGCS2, HMGN3, HNMT, HOXA3, HPGDS, HPS4, HPSE2, HS3ST1, HSD17B12, HSD17B7, HSP90AA1, HSPA2, HSPA8, HSPH1, HTRA3, HUNK, HYAL1, ICA1, ICMT, IFIH1, IFITM5, IFT140, IFT56, IGDCC4, IGF1R, IGF2BP1, IGFBP2, IGFBP7, IL13RA1, IL1R1, IL1RAPL2, IMPACT, INCENP, INO80D, INPP4A, INSIG2, INTS6, INTU, IPMK, IQCE, IQCH, IQSEC1, IRF1, IRF6, IRS2, IRS4, ISLR, ISM1, ISOC1, ITGA11, ITGA2, ITGA4, ITGA8, ITGA9, ITGB4, ITPKA, JADE2, JAM3, JDP2, JMJD1C, KANK1, KANK4, KAT6A, KBTBD11, KCNA2, KCNE4, KCNJ15, KCNJ16, KCNJ8, KCNK2, KCNMB2, KCNQ1, KCNQ3, KCNQ5, KCTD1, KCTD5, KCTD7, KDM6A, KDM7A, KIAA0753, KIAA1143, KIF21B, KIF27, KIF7, KLF13, KLF5, KLF7, KLHL10, KLHL11, KLHL25, KMT2A, KMT2C, KMT2E, KRT14, KRT8, KSR1, LAMA3, LAMA4, LAMA5, LAMB1, LAMB3, LAMB4, LAMC1, LAMP3, LAMTOR5, LANCL3, LBH, LCMT2, LDHB, LEF1, LGALS8, LGR4, LHFPL2, LHFPL6, LIMK2, LIMS2, LMLN, LNX1, LONRF2, LPAR1, LPAR3, LPIN1, LRCH2, LRRTM4, LRTM2, LSAMP, LSP1, LUC7L, LYG2, LYN, LZTR1, MAFF, MAGI3, MAL, MALL, MAMDC2, MAML1, MAOB, MAP1A, MAP1B, MAP3K1, MAP4K5, MAP7, MAPK15, MAPK8IP1, MARCO, MAST2, MAST4, MATN4, MBD3, MBLAC2, MBOAT1, MBP, MBTD1, MC5R, MCAT, MCC, MCTP2, MDH2, MDK, ME1, MED13L, MED22, MEGF10, MEIS1, MELK, METTL4, METTL5, MFAP5, MFSD8, MGA, MGAT4A, MGAT4B, MGAT5, MGLL, MGST1, MGST3, MIGA2, MIS18BP1, MKS1, MLLT1, MLLT10, MLXIP, MMEL1, MMP11, MMP13, MMP17, MMP23B, MMP24, MMRN1, MMRN2, MOG, MORN5, MOXD1, MPZL1, MRPS6, MSLN, MSMB, MTARC2, MTMR7, MTX2, MUC16, MXD4, MXI1, MXRA5, MXRA8, MYADML2, MYCBPAP, MYH10, MYO1C, MYO9A, NAF1, NAGPA, NAIF1, NAP1L1, NAT1, NAT10, NAV1, NAV2, NAV3, NBEAL1, NCALD, NCOA2, NCOA3, NDUFAF5, NDUFV2, NEDD4, NEGR1, NEK6, NEO1, NEURL1B, NEXN, NF1, NFASC, NFAT5, NFATC2, NFATC3, NFE2L1, NFIA, NGEF, NHS, NHSL3, NIBAN1, NINJ1, NIPA1, NKTR, NKX2-1, NLE1, NLRC5, NME5, NMRAL1, NMRK2, NOVA1, NPAS2, NPAT, NPHP4, NPM3, NPR3, NPTX2, NPY2R, NQO1, NR2F2, NR3C2, NR5A2, NRBP2, NRIP1, NRP2, NSD1, NSUN5, NT5C1B, NT5DC2, NTM, NTN1, NTRK3, NUDT19, NUDT6, NUP188, NUP210L, NUP214, NXPH2, ODAD2, OGN, OLFML1, OPCML, OSBPL10, OSBPL5, OSCP1, OTOA, OXCT1, P2RX2, P2RY8, PAAF1, PABPC1L, PAFAH2, PAK1, PALLD, PALS1, PAMR1, PANX1, PAPLN, PAPPA, PAPPA2, PAPSS2, PARK7, PARP12, PARP8, PAWR, PBX1, PCDH19, PCF11, PCK1, PCM1, PCSK9, PCYOX1, PCYT2, PDE10A, PDE1C, PDE3A, PDE5A, PDE9A, PDGFC, PDGFRA, PDGFRB, PDZRN4, PEAK1, PELO, PER2, PEX11A, PEX12, PFDN1, PFKFB1, PGAP6, PGM5, PGR, PGRMC1, PHC1, PHF12, PHF2, PHIP, PHKA2, PHLDB2, PHTF2, PI15, PIAS2, PIEZO2, PIGR, PIGX, PIK3CA, PIK3R2, PIMREG, PINK1, PIP5K1B, PITPNM2, PIWIL1, PKD1, PKD2, PKDCC, PKNOX1, PLA1A, PLA2G6, PLA2G7, PLAU, PLCB4, PLCG1, PLCG2, PLD1, PLEKHA5, PLEKHA6, PLEKHF1, PLPPR5, PLSCR1, PLXDC1, PMM1, PMM2, PNLDC1, PNPLA2, PODNL1, POFUT4, PON2, POSTN, PPFIA4, PPIF, PPL, PPP2R2C, PPP2R5D, PPP3CB, PRDM5, PRDX3, PRDX4, PRDX6, PREPL, PREX1, PREX2, PRICKLE1, PRKAG2, PRKCZ, PRKD1, PRKD3, PRKDC, PROCR, PROS1, PROX1, PRR5L, PRRC2B, PRX, PSAP, PSD2, PSD3, PSEN2, PSMB1, PSMD13, PTAR1, PTDSS1, PTGFRN, PTGR2, PTGS1, PTH1R, PTHLH, PTN, PTPN13, PTPN14, PTPRD, PTPRF, PTPRN2, PTPRR, PTPRU, PUM2, PURA, PXDN, PXDNL, PYGB, QPCT, RAB19, RAB32, RAB33B, RAB3GAP2, RAB3IP, RAD18, RAD52, RAD54L2, RAI14, RALGAPA2, RALGDS, RARB, RARRES1, RASGEF1A, RASL12, RASSF7, RAVER2, RBBP8, RBM20, RBPJ, RBPMS, RECQL, RELN, REST, REV1, REV3L, RFC1, RFC4, RFTN2, RFX2, RGL1, RGS5, RGS9, RHBDD1, RHOJ, RHPN1, RICTOR, RILPL2, RIOK2, RIPK4, RIPOR2, RLF, RNASEL, RNF128, RNF149, RNF169, RNF19A, RNF6, RNFT2, RNH1, ROR1, ROR2, RPGRIP1L, RPL22L1, RPL36, RPL9, RPS14, RPS20, RPS6KA6, RPS6KL1, RPS8, RRM2B, RSPH1, RSPH6A, RTKN2, RUNX1T1, RUNX3, RXRG, RYR2, SANBR, SARM1, SASH1, SAXO6, SBDS, SCARB1, SCD, SCNN1A, SCUBE1, SDC3, SDK1, SDK2, SEC24D, SEMA3A, SEMA3C, SEMA3G, SEMA5B, SEMA6A, SENP7, SEPHS1, SERINC1, SERPINB5, SERPIND1, SERPINF2, SERPING1, SERTAD4, SESN1, SETBP1, SETD1B, SETD9, SETX, SFT2D2, SFXN5, SGCD, SH3BGRL2, SH3GL1, SH3GL3, SH3GLB1, SH3PXD2B, SHB, SHISA5, SHROOM1, SI, SIK2, SIN3A, SKA3, SLC11A1, SLC12A2, SLC12A7, SLC15A1, SLC15A2, SLC16A2, SLC16A9, SLC18A1, SLC1A4, SLC1A6, SLC20A1, SLC22A5, SLC25A21, SLC25A42, SLC25A43, SLC26A2, SLC26A5, SLC26A9, SLC33A1, SLC35F2, SLC37A2, SLC38A1, SLC44A1, SLC45A1, SLC49A4, SLC4A11, SLC5A9, SLC7A10, SLC7A2, SLC7A7, SLC8A1, SLC8B1, SLCO1B3, SLCO2A1, SLCO2B1, SLITRK1, SLITRK4, SMAD9, SMARCD3, SMC4, SMC5, SMG6, SMOC1, SMOC2, SMYD2, SNRK, SNTN, SNX11, SNX16, SOAT1, SORCS2, SOST, SOSTDC1, SOX9, SP4, SPAG6, SPART, SPATA20, SPC25, SPEN, SPHKAP, SPOCK3, SPON1, SPON2, SPSB1, SPTBN5, SQOR, SRM, SRP14, SRPX, SSBP2, SSH1, SSNA1, SSR3, ST14, ST3GAL6, STAB1, STAC, STEAP2, STEAP4, STIM2, STK36, STK39, STOM, STON2, STX12, STX16, STX7, STXBP4, STXBP5L, SUCNR1, SULT4A1, SUMF2, SUSD6, SVEP1, SVOPL, SYNDIG1L, SYNE2, SYNJ2, SYNM, SYT11, SYTL2, SYTL4, TADA1, TAF13, TANC1, TANGO6, TAPBPL, TBC1D12, TBC1D19, TBC1D5, TBC1D8, TBL1XR1, TBX18, TBX22, TBX4, TDP2, TEKT1, TES, TET1, TEX14, TFCP2L1, TGFB2, TGFBR2, TGIF1, THSD1, THSD4, THY1, TIAM2, TIMM23, TK2, TLCD1, TLCD2, TLCD3A, TLR5, TM4SF19, TMBIM4, TMC3, TMED8, TMEFF2, TMEM123, TMEM132E, TMEM140, TMEM14C, TMEM229B, TMEM237, TMEM41B, TMEM47, TMEM63C, TMEM64, TMEM68, TMEM74, TMPRSS9, TMTC4, TNFRSF10B, TNFRSF21, TNFSF10, TNRC18, TNRC6C, TNS3, TNXB, TOMM22, TPBG, TPPP, TPPP3, TPRKB, TPRN, TPST1, TRA, TRAF3IP2, TRAF6, TRIM2, TRIO, TRPC1, TSHZ1, TSHZ2, TSKU, TSPAN1, TSPAN15, TSPAN4, TSPO, TST, TTBK2, TTC21B, TTC28, TTC39A, TTI1, TTLL13, TTPAL, TTR, TUBB1, TULP4, TUT4, TWSG1, TXN, TXNDC11, TXNL1, UBAP1, UBASH3A, UBXN10, UBXN7, UCK1, UGT8, ULK2, UNC119, UNC13C, UNG, UPK1B, UPK3B, UPP2, USF3, USP14, UST, UTS2R, VAC14, VAMP2, VAV2, VCAN, VILL, VIM, VIT, VOPP1, VPS13B, VPS13C, VPS53, VRK2, VSTM4, VWA1, WBP2, WDFY2, WDR19, WIF1, WIPF3, WLS, WNK4, WNT11, WNT4, WSB2, WT1, WWC1, WWC2, XDH, XKRX, YARS1, ZBTB34, ZBTB40, ZBTB41, ZBTB44, ZC3H6, ZC3H7A, ZC3H7B, ZCCHC2, ZDHHC1, ZDHHC12, ZDHHC21, ZDHHC23, ZFHX4, ZHX2, ZMIZ1, ZMYND11, ZMYND8, ZNF185, ZNF292, ZNF395, ZNF488, ZNF507, ZNF516, ZNF521, ZNF618, ZNF692, ZNF821, ZNF827, ZNG1A

Column: pone.0139549.s006.xlsx-607_Lipid_metabolism_genes-Unnamed_1
Caption: lipid transport, etc., was compiled from the RNA-Seq datasets using Ingenuity Pathway Analysis software (**S5 Table**)  DE genes in abdominal fat of FL and LL Cockerels associated with lipid metabolism.This table contains 607 genes that are known to be involved in lipogenesis or lipolysis according to their annotation in the Ingenuity Knowledge Base. The “Average reads” column contains the number of reads from the RNA-Seq analysis of abdominal fat for that gene averaged across FL and LL genotypes.(XLSX)  Click here for additional data file
Genes (601): A4GALT, ABCA1, ABCA4, ABCB1, ABCC1, ABCG1, ABCG5, ABCG8, ABHD5, ACAA1, ACAA2, ACACA, ACACB, ACAD10, ACAD11, ACAD9, ACADL, ACADS, ACADSB, ACAT1, ACAT2, ACBD3, ACER3, ACLY, ACOT7, ACOT8, ACOT9, ACOX1, ACOX2, ACOX3, ACSBG1, ACSBG2, ACSL1, ACSL3, ACSL4, ACSL5, ACSL6, ACSM4, ACSM5, ACSS1, ACSS2, ADA, ADCY10, ADH1C, ADIPOQ, ADM, ADORA2B, ADRB2, AGK, AGPAT2, AGPS, AGT, AGTR1, AGTR2, AHR, AKR1D1, AKT1, ALB, ALDH1A1, ALDH1A2, ALDH1A3, ALDH2, ALG1, ALG12, ALG2, ALOX5, ALOX5AP, AMACR, AMH, ANG, ANGPT2, ANXA1, APC, APOA1, APOB, APP, AR, ARF1, ARSA, ASAH1, ASAH2, ASPA, ATF6, ATP1A1, ATP5PF, AVP, AVPR1A, B3GALT1, B3GALT4, B3GNT5, B4GALT1, B4GALT6, BAAT, BABAM2, BAK1, BCL2, BCL2L1, BDH1, BDH2, BDKRB2, BDNF, BMP15, BMP2, BMP4, BMP5, BMP6, BMP7, BMPR2, BNIP3, BRCA1, C1QTNF3, C5AR1, CACNA1H, CALB1, CASP1, CASP8, CAV1, CAV2, CCND1, CD14, CD4, CD40, CD40LG, CD7, CD74, CD81, CD82, CD9, CDC42, CDKN1A, CDKN1B, CDS1, CEBPA, CEL, CEPT1, CERK, CERS1, CERS5, CERS6, CETP, CFTR, CH25H, CHKA, CHPT1, CHRM3, CLU, CNBP, CNR1, CNR2, CNTF, COTL1, COX7A2, CPT1A, CPT2, CRAT, CREB1, CROT, CUX1, CX3CL1, CXCL12, CXCL8, CYP11A1, CYP17A1, CYP1B1, CYP21A2, CYP24A1, CYP26A1, CYP27A1, CYP2R1, CYP39A1, CYP51A1, CYP7B1, CYP8B1, DAB1, DAGLA, DBI, DECR1, DECR2, DEGS2, DGAT2, DGKE, DHCR24, DHCR7, DIAPH1, DKK1, DKK3, DLAT, DLD, DLK1, DOLK, DPAGT1, DPP4, DRD2, E2F1, ECHS1, ECI2, EDN1, EDN2, EDNRA, EDNRB, EEF1A1, EGF, EGFR, EGR1, EHHADH, EIF2AK3, ELOVL1, ELOVL4, ELOVL5, ELOVL7, EPHX2, ERBB2, ERBB4, ESR1, ESR2, ESRRG, ETNK2, F2, FAAH, FABP1, FABP3, FABP4, FABP5, FABP6, FABP7, FADS1, FADS2, FAF2, FAR2, FAS, FASLG, FASN, FCGR1A, FDFT1, FDXR, FGF1, FGF10, FGF2, FGF7, FGF9, FGFR3, FITM2, FLT1, FOXO4, FYN, GAPVD1, GBGT1, GCG, GDF9, GGPS1, GGT1, GGT5, GHR, GK, GLA, GNAI3, GNPAT, GPAM, GPAT2, GPAT4, GPC1, GPD1, GPD2, GPER1, GPX4, GREM2, GRK2, GRM1, GRM5, HADHA, HBB, HDC, HES1, HEXB, HGF, HK2, HMGCL, HMGCR, HMGCS1, HMGCS2, HMOX1, HMOX2, HNF1A, HNF4A, HOMER2, HPGD, HPGDS, HSD11B1, HSD11B2, HSD17B2, HSD17B7, HSD3B2, HSPA8, HTR2A, HTR2C, IDI1, IGF1, IGF2, IGFBP2, IGFBP7, IL10, IL16, IL18RAP, IL1B, IL1R2, IL6, IMPA1, INHBA, INPP5D, INPP5E, INSIG1, INSIG2, IRS2, IRS4, ITGA6, ITGB1, ITGB2, JAZF1, JUN, KDR, KIT, KITLG, KLF15, KNG1, LARGE1, LEPR, LHCGR, LIF, LIPC, LPCAT1, LPCAT2, LPIN1, LPL, LRAT, LRP5, LRP8, LSS, LTA4H, LTB4R, LTC4S, LYN, MAP2K1, MAP3K14, MAP3K8, MAPK1, MAPK10, MAPK9, MBTPS1, MC5R, MCAT, MCEE, MDH2, ME1, MGST2, MID1IP1, MIF, MITF, MLXIPL, MLYCD, MMP2, MMP9, MMUT, MOG, MOGAT1, MOGAT2, MTARC2, MTM1, MTMR2, MTOR, MTTP, MVD, MVK, MYC, MYD88, MYO5A, NAA40, NAPEPLD, NCAM1, NCS1, NFATC2, NFKB1, NFKBIA, NGF, NGFR, NOS2, NOX1, NOX5, NPC1, NR0B1, NR1H3, NR1H4, NR2F2, NR3C1, NR5A1, NR5A2, NTRK1, ODC1, OPRL1, OXSM, P2RX1, P2RX7, PARD3, PARK7, PCTP, PCYT1A, PCYT1B, PCYT2, PDE8A, PDE8B, PDGFA, PDGFB, PDGFRB, PDHA1, PDHB, PDIA3, PDK4, PDSS1, PDSS2, PECR, PEMT, PEX5L, PEX7, PGRMC1, PGS1, PHKA1, PI4K2A, PI4KA, PI4KB, PIGO, PIK3C2A, PIK3C2B, PIK3C3, PIK3CA, PIK3CB, PIK3CD, PIK3CG, PIK3R1, PIKFYVE, PIP4K2A, PIP5K1A, PIP5K1B, PIP5K1C, PISD, PITPNM1, PLA2G10, PLA2G2A, PLA2G4A, PLA2G4F, PLA2G5, PLA2G6, PLAA, PLAU, PLCB1, PLD1, PLG, PLIN1, PLIN2, PLPP1, PLSCR1, PLTP, PNPLA2, PNPLA3, PNPLA4, PNPLA6, PNPLA8, POMC, PON2, POR, PPA1, PPARA, PPARD, PPARG, PPARGC1A, PRKAA1, PRKAA2, PRKAB1, PRKAB2, PRKACB, PRKAG2, PRKCA, PRKCB, PRKG2, PRL, PRLR, PRNP, PROX1, PRPF19, PTAFR, PTDSS2, PTGER2, PTGES, PTGES2, PTGS1, PTGS2, PTPN11, PTX3, QKI, RAC1, RALA, RARB, RDH10, RDH5, RDH8, REST, RGN, RHOA, RHOQ, RLBP1, RUNX1T1, RUNX2, RXRA, S1PR3, SCAP, SCARB1, SCD, SCP2, SEC14L2, SEMA3A, SERINC1, SERINC2, SERINC5, SFRP1, SFRP5, SGMS1, SGPL1, SGPP1, SH3GLB1, SH3KBP1, SHH, SIGIRR, SIRT1, SIRT3, SLC1A1, SLC1A3, SLC27A1, SLC27A4, SLC27A5, SLC27A6, SLC6A6, SMAD2, SMPD2, SMPD3, SMPD4, SNCA, SOAT1, SOCS3, SOD1, SORBS1, SPHK1, SPTLC1, SPTLC2, SPTLC3, SPTSSA, SRD5A1, SRD5A2, SREBF2, ST3GAL5, ST6GALNAC1, ST6GALNAC5, ST6GALNAC6, ST8SIA1, ST8SIA2, ST8SIA4, ST8SIA5, ST8SIA6, STAR, STARD3, STARD4, STAT5B, STC1, STS, SULT1E1, TACR1, TBXAS1, TCF7L2, TECR, TFCP2L1, THRSP, TIRAP, TLR2, TLR3, TNFRSF1A, TNFRSF1B, TNFSF10, TRERF1, TRPV1, TRPV2, TSC22D3, TSPO, UGCG, UGT8, VAC14, VDR, VEGFA, VIM, VIP, VTN, WDTC1, WNT4, WNT5B, YWHAG
